Source: Rummagene, which extracts columns of genes from supplementary tables. Genes are given as human symbols even where the study used another organism, and not in the table's order.

Genes (9): CD34 CDH5 GAPDH KDR KLF4 PDCD10 PECAM1 RPS13 SOX2
Column: v1.xml-Table_1-Primer_Name

Paper: PMC13565472
